Gene lists read by software from the paper's tables and supplementary files (Rummagene). Names were converted to human gene symbols, whatever the organism studied; row order is not kept.

Genes (5): ACTB GAPDH GPBP1 RPL22 SNAP29
Column: 41419_2021_4138_MOESM1_ESM.docx-0-Gene
Caption: in the abundance of LC3B-II in CQ-treated neurons (Fig. 1h, i and Supplementary Fig. **1a, b**)  Supplemental Material

Paper: PMC8448865
